Paper: PMC5347775
Source: Rummagene, which extracts columns of genes from supplementary tables. Genes are given as human symbols even where the study used another organism, and not in the table's order.

Column: oncotarget-07-83359-s002.docx-0-Gene_name
Caption: of 131 differentially expressed genes (52 downregulated, 79 upregulated) were obtained (Figure 2A and **Supplementary Table S1**)
Genes (129): ABCB4, ABHD3, ACSS2, ACTR1B, ACTR3C, ACYP2, AMBP, ANKRD6, APLP2, ARHGAP18, ARID5B, ASAH1, ASS1, BLVRB, BTN3A2, BTN3A3, BZW2, C5, CAB39L, CACNA1E, CADM1, CBR4, CCR8, CHRNA6, CILK1, CLIC2, CLU, CNTNAP1, COQ2, CTSB, CXCL10, CYP1A1, DACT1, DHRS7, DNAJA1, DNMBP, E2F5, EDRF1, EIF4E3, ESRP1, ETHE1, FBXO30, FDPS, FERMT2, FLRT3, FNIP2, GCLM, GDA, GDF15, GNE, GPNMB, GPR174, GRB10, H6PD, HEATR5B, HMGCS1, HMOX1, HOXB9, HRG, HSD17B8, HSPA1B, HSPA1L, INHBE, ITPR1, JAM2, KIAA0319L, KL, KLHL21, KLHL6, LGR4, LILRB1, LY96, MAD2L1, MAP1LC3B2, MCOLN3, MMP9, MPZ, MT1A, MT1E, MT1F, MT1G, MT1X, MT2A, NCKIPSD, NEO1, NQO1, NUDT7, PAN2, PCYT2, PDGFA, PER2, PFKFB4, POFUT4, POLG2, POPDC1, PPP1R15A, PSMB8, R3HDM2, RANBP3L, RPSA, SCNN1B, SDR39U1, SEMA7A, SERPINH1, SETD7, SIRPA, SLC30A1, SLC38A6, SLC39A10, SLC48A1, SLC50A1, SLC6A9, SLC7A11, SLCO2B1, SPINK2, SPNS3, SQLE, SQSTM1, TCF7, TNFRSF9, TRIB3, TSPYL2, TTC28, TUBG2, UBASH3A, ULBP1, UPP1, VWA5A, WDR19

Column: oncotarget-07-83359-s002.docx-1-Gene_name; oncotarget-07-83359-s002.docx-1-Functional_description
Caption: of 131 differentially expressed genes (52 downregulated, 79 upregulated) were obtained (Figure 2A and **Supplementary Table S1**)
Genes (47): ABCB4, ACSS2, AMBP, APLP2, ASAH1, CACNA1E, CADM1, CCR8, CLU, CNTNAP1, COQ2, CTSB, CXCL10, CYP1A1, DNAJA1, FDPS, FLRT3, GCLM, GNE, GRB10, HMGCS1, HMOX1, HSD17B8, HSPA1B, HSPA1L, ITPR1, KL, LILRB1, LY96, MMP9, MPZ, MT2A, NQO1, PCYT2, PDGFA, PPP1R15A, PSMB8, RPSA, SCNN1B, SEMA7A, SERPINH1, SLC30A1, SLC7A11, SQLE, SQSTM1, TNFRSF9, UPP1
